Paper: PMC10160172 (part 1 of 3)
Gene lists read by software from the paper's tables and supplementary files (Rummagene). Names were converted to human gene symbols, whatever the organism studied; row order is not kept.

Column: 12975_2022_1038_MOESM5_ESM.xlsx-Neuron_PSD_vs_Control-Unnamed_6
Caption: PSD vs PSND for each cell type were tabulated (Fig. 1G and Supplementary Table **4**)  Supplementary file5 (XLSX 778 kb) Supplementary Table 4_ Full microarray DEG list
Genes (1142): GHR SGK3 PTK2 ZNF236 CDH1 CACNG2 RWDD1 USP50 CALCOCO2 EIF4B HPRT1 SDHC FGF9 MYADM ALDH3A2 RAB27B CASP9 RABGEF1 ARRDC5 NUP93 HNRNPH1 DAGLB NFE2L2 CFAP70 HMBS DENND10 PDHB SLC44A3 ADAMTS19 XRCC5 CBY3 TVP23A IL1A CASKIN2 MID1IP1 BACE1 GSPT1 CLCA2 ITGA3 TTC38 RBMS2 INVS OR4E1 PKNOX1 GCA UBR3 ETV7 CMPK2 GNPDA2 OR8K5 TMEM165 DPM2 MRPS31 LRP8 PRC1 CHP1 HS2ST1 PCCB TRIM52 NT5DC3 ZFYVE21 KLHL12 CXCL17 CLHC1 CHSY1 HSD17B1 ZBTB5 RGL2 LRRC58 UQCC1 TDG HDGF IL17RB TTC8 AQP4 OSBPL6 NCAPD3 BTBD19 KIF18B CDH6 ELAPOR1 CAPN8 GPRC5B PGAM1 TULP2 G3BP2 PRSS48 SRGAP1 SYT5 FTSJ3 FAM162A GPR155 PRRC2C MRPL43 HIC2 GRIPAP1 KLHL1 PLCXD1 FCGR2C SCX PCNT RABL2B IMPG2 VPS29 ARID4A OXR1 SLC30A9 TSN SPNS2 ZNF672 GIT2 BDNF DNAJB11 PABIR2 RAB5A CHIC1 SIGLEC6 SRSF12 NUP188 UAP1 PSMD2 ATG16L1 APLNR TSPYL5 BRD1 YIPF5 COG2 GALNT17 STARD4 ARAF PPP6C ICOS PAQR3 GMPS FARSB ZKSCAN5 ACTR3 RAB10 OR3A3 TMOD1 DEFB114 MECP2 YPEL4 TECRL PLLP MED7 RING1 FBXL20 DERL2 DEPP1 TM2D3 IP6K1 KCNK1 ABCG4 POLR2J3 STRIP1 CXADR GNA12 PLEKHB2 IMMT SCN3B CDH23 CDSN YWHAZ IL17RC CEP85L ZBTB8B ZNF843 BTD CASK SERPINI1 RUMY3 NRF1 SH2B3 JPH4 TEX2 OR4K15 KIF16B PPP1R2 PRXL2A LNPEP NDUFB5 IPO9 MOB3C C19orf12 ARGLU1 NAA35 TOX WDR38 TM4SF18 C6orf89 CDK5 MLXIP POLR2J TBC1D1 HAMP ZNF92 SLITRK3 SVBP ING2 KMT5A ZNF41 MRPS11 AGBL1 TAS2R13 TRPC4AP UQCR10 RARS2 MATN2 TMEM267 ACTR1A SMARCD1 COL4A1 F8 HIGD1B RPS28 ACAP3 CNGA4 RPL12 RNF128 AMPD1 SMARCD3 ZNF780A ATAD3B RPS4Y2 NAA10 PSAP GDPD2 TIMCC EPC2 FLYWCH1 NCOA4 EPG5 PIK3R1 GHRHR METTL4 ZFAT SHROOM3 ZNF506 NBEAL2 PRKCD H2AC20 BAZ2B EXOSC2 SLC9C2 RXFP2 EPPK1 VPS41 RPS17 ASNS DCX UBXN7 RCC1L GJC3 FAM133B CSDC2 SAMD3 TMOD4 PARP2 LDB1 NDUFA10 PUDP COL5A3 PCDH8 NFIA C17orf78 RPS4Y1 CENATAC RFK GRB14 PRKAG1 RPL21 RPS15A RPL37 ARSG THOC7 CD274 SURF1 KIAA0040 ZNF267 ZNF449 ABCC6 ATP6V1C1 TXK EEIG2 OR13C8 TESPA1 PSCA ROCK2 GLS SIGMAR1 NXNL1 KCNS3 ZNF174 CDH19 HEG1 ATAT1 EQTN HSD17B14 ACSM3 SPIN4 LYST CALCOCO1 BTBD16 TAL2 JCAD CTSW RWDD2B SLC25A26 ZNF814 KIF21B XRCC6 NPIPA7 EIF3F DTD1 CLEC4A PRKACB PPIL4 PKP4 RHBDF1 TOM1L2 PRIM1 FBXO24 ASB8 PFN1 RBBP7 PRMT7 RIF1 VAMP5 KRTAP27-1 ZNF415 MDM2 VAV3 LRRC8B KERA GUCA1C UTP3 PPP4R4 MAGEH1 MPV17 TLR3 TFG ANO5 DOCK5 TECTA ARHGAP23 CCN1 IRF9 PLK2 SLC13A2 OR6C1 TM2D1 FUCA2 ZNF75D ARL15 POU2F2 ZBTB18 NMNAT1 SSH1 TEKT2 AVL9 PTCD1 KRTAP4-5 OR5AK2 MBD1 CNDP1 OR11H2 ZMIZ1 MARF1 KCTD20 EDDM3B KCNE2 MAPRE2 SEC22A CDC42SE2 ACTR2 TFDP3 ABCE1 MSI2 ULK1 PHF21B PPIA TRIL LIAT1 TXNRD2 SDCBP HENMT1 ERGIC2 FCHO2 PCDH19 MSH6 DUSP26 CLN8 RAB14 RNF25 TMED4 FBL CSNK1G2 UNC45A SPIB QRICH1 ZC3H10 DRC3 EXOC3 EFTUD2 YWHAE CYP46A1 OGDH PLSCR1 REG3G ZNF730 NPIPB8 CBX3 PHKG1 WLS ATOSA PTBP3 ROBO2 ADNP2 ADGRG1 ZNF419 SGCD BABAM2 KRTAP5-2 CLEC4E FSTL3 PPFIBP1 SLC6A14 LIG4 LRRC66 DST ADAMTS8 AACS TNRC18 BANF1 CLEC5A PTPRG POP1 DBI PRSS38 BDH1 AIMP2 ZC3H13 DYNC1I2 POLR2K PDIA3 ZPLD1 N4BP2L2 STX16 EPCIP KRT36 DYNLT5 SYPL1 RYBP MYT1L NAP1L3 TAMM41 SRP54 TTYH1 JAM3 TP53INP2 MPZL3 NFKB1 BDH2 ZNF548 PTPRM GNGT1 VHLL IGF2BP3 NEDD4 AP3M2 MAP3K3 SLC9A7 OR13F1 HIGD1C MYO1D CA7 PITHD1 INTS9 CDON CHMP2A PRKCZ ERICH2 REV1 ARHGEF2 MAP3K6 NLRP4 NOP14 IFNAR1 ZNF491 POMGNT2 CBX7 NUP50 SPPL3 SPRYD7 RCBTB2 ANKRD7 WDR3 PINLYP TSPAN16 PLCL1 C11orf87 TUBB4A WHRN VAV2 SMARCA2 C10orf90 OTUB1 CHI3L2 FOXC1 H2AZ2 RPL37A TRAF3 VPS9D1 ASB16 BTN1A1 NAV1 BANP HSD17B6 SLC19A1 FAS IQGAP1 PTPRR PRSS23 GTF2H3 HSDL1 ARMC6 FHL1 CYP4Z1 SCRIB ARPP21 CETN2 CCDC149 PCGF6 TSHR CARTPT MYBPC1 NPIPA8 OR8B2 POMT2 RPS27 C4BPB NT5M CTSH BTRC MED15 MS4A15 PXN TMEM141 IVNS1ABP DOP1A HPCAL4 MED21 NKAP DSTN TMPRSS11D CDH10 RXRB CNOT7 MXI1 DNAJC8 SOX2 BLOC1S4 PCDH18 ALKBH6 PLBD2 FBXL7 DIPK2B MICAL3 DUSP11 NAV2 MPHOSPH8 RTN4IP1 MSL1 DEFB135 CSF1R MRPL15 DGKD OLFM3 BMP7 TM9SF4 C1orf74 TCF4 RSPO2 NPM2 HPGDS LCMT2 UROD AP2B1 DCAF5 DIP2A PKMYT1 SNAP25 OR5M11 EXT2 IFITM2 RTCB CDH8 ATP8B1 OR2AP1 ACOT7 FGF11 ZNG1B ARPP19 OTUD5 PHACTR3 ERBB2 TRPV4 LHFPL7 SLC39A10 FERRY3 BAK1 HPS4 NECTIN3 DCHS1 MACIR MFAP3L FREM3 TXNL1 TMEM150C RNF20 DNHD1 SAG OR5K1 EBF3 CEP95 AK4 FDXACB1 WASHC3 SPRR3 WBP2 UQCRHL GPRASP2 AIFM3 LRRN1 COL16A1 EID1 XCL1 METTL18 TRAIP C1orf56 UIMC1 INTS13 MANEAL SLC7A2 MEF2C SUPT7L LANCL2 KIF27 PDZD11 NSD1 SNTG1 HAUS5 OS9 TIMM44 ELF2 SLAMF6 SPX FDX1 HELB PREX1 SH3RF2 RTN4RL2 GGACT GPC5 CTNND1 CYRIA GSS RCOR3 COPS7A SCML4 ADAMTS1 MYO1F GCNT4 IFNA7 ADD3 PPP1R10 INPP5K CBLL2 UBLCP1 OR8D4 LAMA2 FSCB CLCN3 OMG SCARA3 CENPV TDP1 HDAC4 SNAI2 KDM5D GBF1 MXRA7 APLP2 SMC1A YTHDC1 PLA2R1 IFT122 NT5C2 DEFB109B DBT SAFB2 UBA1 CDC25B LRRC37A3 ASXL1 HS3ST2 YDJC TGIF2-RAB5IF UGT2A3 GTF2F2 TPD52L1 MECOM IFFO2 DOCK4 FOXD4L4 GFAP PRPF3 TLN2 PCDH17 RNF122 ABCA8 BICD1 ATIC RPL30 LRFN3 SUCLG1 TSPAN3 ATP1A1 OR11H7 MAPK14 CEBPA AGTR2 ITPKB FGFR2 ELP3 ECE1 RBM6 POC5 ZNF302 RNASE7 RPS21 DUSP6 CYRIB CCNG2 CFAP210 AMTN MKKS RPL31 RHBDL3 OGT KLK1 PTPRH SUCNR1 DCTN5 MT1M PKHD1L1 TSPAN15 ACADSB TRAK2 INA UBA5 PSMB5 SLC13A1 LDHB NIBAN1 CHD8 SNX20 LRRC40 EFNB1 SPHKAP GGT6 USP4 LGALS14 IDH3B CBS ACTR10 CNNM3 SLC25A46 P2RY8 MFSD11 BTBD1 ABCC9 RNF24 SMG7 TOX2 LRRTM4 UGT2B11 MS4A13 IL16 RFX1 CITED2 MYO1E SEC16B PAK1 LNPK NFX1 VSNL1 CALM3 RBM39 ECM2 MPP1 TOM1 DDN TMEM176B NFE2L3 SLC27A3 OR10J4 RBM28 RPL7 CCDC88B SLC16A4 C1QTNF4 FSD1 NPHP3 ZNF106 SLCO1A2 MAP3K1 RBM22 SPTLC3 RCVRN PPM1B PSMA6 MEAF6 CXCL6 PSAT1 LY96 TTC21B AASS TMPRSS15 MMADHC RAB1A IFT81 LAMB1 ARSJ FABP5 UQCC6 AKAP6 CEP112 SAMD12 SRSF5 UQCRC2 TIMM23 CNTN1 RBBP5 PLXNB1 RARRES2 NACC1 SRSF3 ANGEL1 AAGAB OR5I1 HGF SPMIP3 ULK2 SLC31A2 RPL36A ZNF70 KIF7 OR7G3 PLEC TXNRD1 TRAPPC4 CDK12 RPS4X XXYLT1 SCG2 SCPEP1 HADHA SLITRK5 FASN KLHL7 TOPORS NPIPB6 VPS26B EBF4 KIF15 MT1F RBP4 FAM163A HS3ST3A1 VPS11 BPGM PEAR1 MOCS3 DOC2A HYOU1 RIOK3 STXBP3 PCMT1 FMNL3 TIPARP TEK TBC1D7 CLCNKA CPNE2 KIAA1143 MAP4 ASAH2B SLC25A11 CCDC69 PALM2AKAP2 ZNF184 SPIRE2 CCL11 DRG1 FOXK1 MED8 REPS1 HNF4A ADGRD1 RFX2 GULP1 RALYL FNBP1L DYRK1B TBC1D8 SOCS4 PRRX1 SMG8 CEP68 OR5H2 NPIPB11 CHML CACNB3 PRKAA2 WSB1 VN1R3 TMEM26 GTSF1 SAMD14 INIP PPM1L CUL2 EPS8 SERINC3 MPDZ LYVE1 RCAN3 CCDC28A LRRC28 CTSK ZNF774 DPH6 SLBP AQP1 CAST GPAT3 TM6SF1 MED4 OR5B2 KIF5B EMC8 TOB2 POGZ NPNT LRAT APBA1 MKRN2OS EMC1 MTREX ACSL3 PTPN12 TEP1 NTNG1 S1PR2 RBPJ MIGA1 CSNK1A1L RAB31 NPIPB15 PACSIN1 KAT6B CLK2 ADAM11 ADAM9 ZYG11B SPTSSB INPP5D MFSD12 NUDCD1 RAPGEFL1 SLC7A13 ELP5 PACRG CHPT1 COPG1 RPS9 IGFL4 SPIRE1 CNN3 CARHSP1 AASDHPPT ARVCF ADAMTS9 TNPO1 TMEM121 HOXD13 GDI2 ANLN XPO1 SLC35F4 CLPSL1 IFNA4 MAP4K4 SEC61A2 KCNK2 A4GALT COPS5 DDX11 RPL34 PSD3 EIF5A IQSEC1 HGSNAT CNRIP1 RPS6 SLC49A4 MAGI3 ANKMY2 KDM5C LRIT1 GARIN2 CHRFAM7A ALDH1A1 YARS1 TMEM38B NLK SUV39H1 MAL2 DMP1 C4orf36 ST3GAL2 MATN1 TIPE1 GSE1 ATPAF1 NLGN3 OR2M3 ATRNL1 BAZ2A OR51V1 TYW1 SERPINA3 ATP2A2 IGSF22 DDB1 EBAG9 KNSTRN LSMEM1 H2BW2 CAPZB CPS1 SSR2 NCOR2 LAMP1 ATP5F1B ZBBX F3 ZNF804B MAEL GSDMD RSF1 CA10 FMNL2 PCYOX1L NDEL1 OR52W1 CENPP PIK3C2B CPB2 NEFL TSNAX LPA KRTAP4-2 MXD4 NBPF14 ZNF69 KCNN1 HILPDA HIPK2 LMNB2 NCALD MASTL DENND2B ACER1 PEX5 DPY19L4 CROT IL18BP MAP3K19 MATCAP1 NDST3 UQCC4 CFAP36 PRAM1 SCAF11 CLSTN3 ERAP1 NWD2 OR4N5 CMIP FAM114A2 PLPP3 SGSM3 RNF167 SLC35B4 RIMKLB RFC5 SASS6 SLC17A4 BEX4 LRIG1 WDCP AUNIP HR PPP2R3B CSF1 SKI MAP2K1 ZNF780B ISG20 MED29 FAM149A RTL8B PRKD1 ARMC2 PARP14 VPS37C MAPKBP1 IARS1 IFITM3 PRR9 JUP SLC7A6OS SMPDL3B MANSC1 CTNNAL1 CAGE1 MKRN1 ARHGAP20 FKRP

Column: 12975_2022_1038_MOESM5_ESM.xlsx-Neuron_PSND_vs_Control-Unnamed_6
Caption: PSD vs PSND for each cell type were tabulated (Fig. 1G and Supplementary Table **4**)  Supplementary file5 (XLSX 778 kb) Supplementary Table 4_ Full microarray DEG list
Genes (327): BABAM1 SUZ12 CYP2C8 KRT39 TFRC DRAXIN DCTD MAPK15 ESRRA PNPLA7 UTP3 USP39 CARMIL2 FMN1 EPM2A PKP4 CYB561D1 PFDN1 CCDC174 GGACT CCDC82 COQ10B MRPL36 IFNAR2 TMEM98 SLC26A4 HSD17B11 ANLN H1-1 OR2Z1 SCARA3 FERMT1 MS4A13 LEAP2 MIOS ZNF679 ENY2 PTPRO IL24 TMEM63A PARN DOLPP1 COL27A1 PSMB3 ANKRD6 VPS26B IFT27 RFFL SOCS4 KLHDC9 RAD51AP1 RSRC2 OSGEP RFC5 MANF DDX31 PROX1 GPR161 PEX5L NSUN5 PWP2 ARHGAP42 CD300C CCKAR MC3R HMBS FDXACB1 CDC23 ETAA1 PXN CHMP2B MANSC1 MGME1 KRTAP24-1 TRIT1 ZNF91 ARFIP1 ZDHHC17 FOXA1 STYXL1 CTSK CLCN3 INPP5K RING1 ERO1B C5AR2 ULK4 VPS51 TRAF3 SHISAL2B CNR1 PBK OR1A2 KATNBL1 KLRC3 RAB11FIP5 SNTG2 MCM6 PMS2 ANKDD1A SPAG1 MATN1 PHACTR3 INTS15 TAF3 SPRYD3 GTPBP8 KDM4A TAF7L EIF2S1 TCF20 CA7 MAS1 IGFBP3 ASB1 KIF21B SLC17A4 TIMM8B ANKRD44 SLC5A4 OXNAD1 CYP2U1 ZNF488 RBM41 NIPAL4 TAF5L CDC73 LYRM2 TMEM196 ADRB3 FGF9 PTGS2 TMED8 CMC2 RWDD1 KCNE2 EXOC4 VASN ZNF732 JHY C16orf95 SPIRE1 VPS11 USP25 ANK3 SEC22A CD209 GTPBP10 ALS2 DSEL ZNF491 PLXNA4 CLPTM1L KLHL25 ITK USP37 MC1R RC3H2 MRPL38 SRSF9 ADAMTS13 TNRC6C ERCC4 FAU PPDPF NLGN4Y VPS35 PPP2R1B FAM149A CAPN8 ODF1 OR51V1 SGK3 SLC25A34 MPP3 RPL34 INTS10 PRMT8 CEP85L LY96 DYNC1I2 SPIRE2 RAB44 CLDN11 BSPH1 RBSN ALDH18A1 ZNF844 PRRC1 ZMYM1 SMOC1 SSH1 LSM8 TNFRSF11A NMI SURF4 CAD FAM3B ARL6 ABHD16A SPINT2 LRRC42 GPN1 HPF1 BAHD1 TAF1L MRPS31 DBF4 GRAPL ANKRD7 SUCO RETREG1 FAM133A PDIA3 TMEM129 KDM5B HSD11B2 ZNF529 SIRAL2 LSM3 RGPD4 NOC3L HINT1 CLCNKA STXBP3 PRMT1 HEATR3 ZNF284 ORAI1 MSC DDX3Y RFK XPA KRTAP12-1 SLC20A1 PPP1R16B METTL18 RXFP2 ACADS RCC1L HMGB3 TWF1 ADI1 MLXIP FMNL2 ARID4A EFNB1 PABIR2 CIB4 PLEKHB2 SURF1 DEFB135 ETV3 MCIDAS MED12 ILKAP UBA7 VPS72 HECTD2 LRRC17 INSYN2A CDH23 DDR2 ARHGEF40 KCNH2 RAB12 CHRNA5 RPS17 DCAF15 JPH4 RRAD RPS5 CHMP2A THAP4 PJVK FKRP ATXN2L OR6S1 LRIT3 LRRC40 TRH EXOSC7 KRTAP5-2 OR2T1 LEMD3 AFMID TMF1 ZNF674 RPS9 DRC5 RAP2C EMC1 PTPN2 FHL1 KDM5D EIF1B RPS19 SF3A3 ALG14 COQ8B RPS4Y1 OR5V1 JUND A2ML1 TBC1D22A PLEKHA4 JPH3 PHLDB3 GNG4 PTPRG PRMT7 C20orf173 TBK1 IFT122 DEDD2 SPINK8 MED17 GOLGA4 OR14C36 ARK2C HIP1R PGA5 NAGK MRPL22 SENP5 ZC3H15 GPR82

Column: 12975_2022_1038_MOESM5_ESM.xlsx-Neuron_PSD_vs_PSND-Unnamed_6
Caption: PSD vs PSND for each cell type were tabulated (Fig. 1G and Supplementary Table **4**)  Supplementary file5 (XLSX 778 kb) Supplementary Table 4_ Full microarray DEG list
Genes (991): H2AC20 ERCC4 MKLN1 METTL14 WASHC3 PIAS2 CENPV SLC38A9 MPP1 IL1RN LGMN ACTR1A PABIR2 FBRS CXXC5 SNX30 SLC5A4 MAP3K7CL POMT2 TNC CLPTM1L OR10J4 AP2B1 PPP1R16B LCAT BIN3 FAM86B1 FARSA LTBP4 SORBS1 UGT2B28 ZNF506 NTF3 ZNF569 SMAD6 OR51F1 DBT ADI1 RTL8B KCTD19 ITPKB MGST1 MLLT1 OSER1 CCDC127 BTRC SPNS3 PPL FAM110D MLF2 OTUB1 NDUFB3 QRICH1 NECTIN4 PIK3CB LHFPL3 CNR1 HIGD1B KDELR2 SMPD2 TRIT1 MRPL35 OTUD5 NPHP3 MT1F INTS10 CBR4 DSP KIF27 NFYB SPINK8 FLNA RCC2 OR5AK2 NPTX2 PHKG1 XPNPEP1 MGRN1 HELB MTMR6 NAB2 C6orf89 MAOB KCNMB4 SMAD9 SLC9C2 RBBP7 RBM26 TOM1 MUS81 TMEM145 TSHR HMBS ELF2 VSX1 JMJD6 SCGN MXI1 WDR48 CDAN1 HS2ST1 MC1R VPS35 ALKAL1 PSMB3 RCN2 ZFP30 AGBL5 NAIF1 TMOD4 POMP UIMC1 CSRP2 TOMM22 TRIM39 TRIM52 MRPL3 EBF3 UPF3A TMF1 B4GALNT3 TMEM38A CYB561D1 RNFT1 IL17RB BCR HYOU1 HSD17B14 ABLIM3 RAB12 TPTE2 IL18BP DNAJB9 CD209 NUDT18 RBL1 SCOC LRRC42 PRAMEF19 PRRX1 OR1B1 SIX3 C5orf22 CSNK1A1L MAGI3 GDPD2 NAPB FOXA1 SQSTM1 SPIRE2 PSMB1 OR2T1 PSMB6 PPDPF BCKDHA MMADHC MAGEF1 MRPL36 ZMIZ2 DEFB114 CNR2 SLC2A8 SH3RF1 S100A12 PINLYP ATP8B1 SERAC1 OAT HSPE1-MOB4 CUL2 VAV2 CNOT7 WSB1 KRT39 EME1 YIPF5 GSTM4 UROD ZNF844 KCNC3 E2F5 TAF6L ARVCF AKR1B1 NPIPA3 SH3GLB2 LSMEM1 TMEM100 UBE2E1 C4BPB TIMM23 GYS1 ECE2 TRPC1 GULP1 PPP1R12C GIT2 ZNF780A ACO1 PEX5L ADCY8 MAGI1 NAV2 KCTD20 IPO9 POLR2J SPHKAP EXTL2 TMEM129 MLH1 IRX2 TRIM58 FBXO38 MYL12B TIMM44 APH1B UBN2 ERH COPS7A TAF15 SGSM3 HINT1 TMED4 DTD1 SPACDR RABL2B ZNF732 LDLRAP1 TEX12 LPGAT1 SH2B3 KDM4A IFNA4 GRN SENP5 DOLPP1 MPDZ PRIM1 JUND WNK3 PCYOX1L FZD7 ADD2 IGF2BP3 CNGA4 MED12 XKR4 NCOA4 OTOS CHPT1 BRD1 TMEM38B TMEM242 SRP54 NTNG1 PPP2R5C ALG5 CHM PDYN H4C3 PEX19 OMG BEX4 TUBB8 RCVRN METRN LRIG1 SPRYD3 EVL FLYWCH1 DDX41 MRPS22 PPP1R3E TMX4 UFD1 NAALADL2 UFSP1 TFRC ZBBX SLC25A5 SPIN4 EXOSC1 YTHDC1 AXL XRN1 PTPRM PPIA CRYAB C17orf78 CDC42SE2 TBC1D8 ENY2 ZNF70 PHF3 SNF8 DNHD1 PSAP IFNA7 ATP4B PKNOX1 SGTB ERICH3 CROT UBE2W FGF11 OR5K1 OR52W1 DRG1 RIGI EBF1 MOCS2 PTPN2 PPIL2 CC2D2B ANGPTL8 VPS36 FBXO3 DGKI NPIPA2 PTGDR2 ERBB2 C19orf84 ADGRD1 OR5L2 ZNF814 NPIPB11 PRKD1 NUCB1 TM6SF1 DUS2 ZC3H15 MKRN2OS DUSP15 SHC4 KLHDC1 GSKIP GATA4 SMAD7 ARF5 ZNF236 HR ACAP3 GCA PLEKHG4B KLF7 APIP AKR1A1 HMGCLL1 EPM2A PSMD11 SLC1A1 CFAP54 PAQR3 BBS1 TBC1D7 FPGT RBM39 GDI2 MLXIP FTO C1QTNF9B SAMM50 MATN2 COQ9 C20orf144 STK11 TMEM60 GFI1 NDEL1 HS6ST1 FREM3 ACTR3 SMIM14 MS4A15 TINAG ABCE1 RPP14 RNF166 NPNT SOX2 INTS13 ECM2 TM9SF2 SF3A3 GKAP1 RRAD CYB5A TLCD3B GUCA1C VN1R3 MED15 ABCF2 EIF3F ZNF558 TESK2 ZNF385D FKBP9 KLHDC2 MRPL11 GLRA2 FMR1 SIGLEC6 VPS41 DCTD ZSWIM6 METTL1 RALYL C4orf50 CA10 F3 PCNA KHDRBS3 APLF PPP1R2 TXNRD1 KCNK2 CD274 SMU1 RNF186 BAHD1 HIBADH TNFRSF25 WNT5B NCALD PHLDB3 NUDT6 CDKN3 IMMT CCNH CRACDL SRSF3 HEMGN BRMS1L ZNF326 GNPDA2 MACIR MAS1 ATP5F1B DNAJB4 BEND7 ADAM11 TMEM232 DPY30 NUP188 MKKS PCMT1 CHML NFKB1 TIPIN COQ10B PFN1 MEP1B ELOF1 CITED2 NDUFA5 ZNF280D ZNF135 DDX10 ABCA8 CRYM YIPF1 EEIG2 FUT1 GPR22 AK4 KAT2B CXADR NUCLEOLIN ACP2 SLC1A5 ABCG4 KATNBL1 PDZK1 CYP2U1 LYRM2 ZPBP2 XRCC6 TULP2 ZNF423 EIF1AX BLCAP NAV1 HPS4 FERMT1 PAIP2 RPS4X SLC30A1 NEFL FBXW2 MAST1 HMX2 ZNF696 ZNF273 RUFY2 FLACC1 GOLGB1 PAICS CNRIP1 PFDN4 CAPZA2 FNBP1 SPTSSB C4orf36 CNPY3 OR5M1 USP48 SERGEF DDC UNC45A DYRK1B RAB10 RBBP5 BACH2 PWP2 DENND2B SOHLH1 VPS45 RPH3A JHY CYRIB SNX5 BAZ2A SDHA FIS1 ARPC4 PHF21B ARL6 COPG1 GOLGA4 WNT5A NR5A1 PDHB SMARCD1 MAPKBP1 NPIPB15 CHRNA6 EYA2 TMEM127 P4HA2 SLC25A26 RLIM DRAXIN PACSIN1 ATPAF1 SPAAR SCRN3 SCX HSPB1 TMEM134 DNAJB11 TUT4 ISG20 ACOX3 ZNF443 ANO5 KIAA0930 ZSWIM7 RETREG2 PSMA6 TMPRSS3 SLC39A9 VPS11 A4GALT RIOK3 GEN1 ETS2 ALKBH6 NPIPA7 ASXL1 TACR1 IFT27 MEGF11 PET100 PARN ACIN1 ALG14 HNRNPH1 EXOSC7 CDK12 SPON2 ERGIC2 C16orf95 PTGFRN IFITM2 SPART KIF15 C1GALT1C1L EID1 FAM174A UQCR10 LAT MGST2 DNAI1 MRPL15 TJP3 PPP2CA PACRG PPIP5K1 NSD1 MAP3K1 UBE2D3 CSF1 OR1C1 PPM1B FOXD4L4 OR6S1 CRADD ARSG SLC49A4 RBX1 NRP1 ZEB1 ZNF35 BUB1 CAPN9 CDC7 MICAL3 RORB SCRIB NT5C2 TAB3 ZC3H7B SULT1C3 NPIPB9 ZNF692 VSIR PHACTR3 LRRN4CL TBCD CAGE1 ANKRD66 CCNI TEX19 ELOVL7 CKAP5 ASB16 TOX SVBP MPHOSPH8 DNAJC8 REV1 AQP6 DGKG FBN3 ARPC4-TTLL3 NKX6-3 ELP3 IL27 TPCN1 CDC123 INVS ZFP92 HOXD13 DIXDC1 EXOSC6 LRP8 CRTC1 VPS9D1 BICD1 PARL PHAX CINP RNF128 GPRASP2 BABAM2 SPATA6L PAPOLG MAPK1IP1L BANP UBLCP1 MEIKIN CCT2 DNTTIP1 GLYR1 POLR2J3 TNRC6A ZNF780B SEMA4D NTNG2 AP1B1 EPB41L1 MCTS1 NUBPL CEP68 TEX2 KRAS ALDH3A2 FBXO39 GALNT17 KRTAP9-4 TOMM70 SLC2A10 RAD21 KRT27 PPIL4 GFPT2 HSF2 AGL NAGK FABP6 PSMD4 TM2D1 YARS1 RTN4IP1 NPIPA8 OSGEP LSM10 POU2F2 AJUBA METTL4 STRAP NDST1 GGH MTX2 CTNND1 VSIG10 N4BP2L2 TXNRD2 TXN ABHD10 LRRC75B GPRC5B CYBC1 LUZP2 GINS2 DMRTA1 WDCP ACER3 TKFC SRRT BDH1 PTK2 CDC25B SRSF5 TNFRSF11B EPDR1 ETAA1 SMCO1 TMEM202 GATAD2A MRPL22 RAB5A PSMC4 CATSPER4 LRAT ZSWIM5 POSTN ITPR2 LHFPL6 CHRNA5 ASB8 EIF2AK4 ZNF284 CENPL AP1S1 SSR2 ASAH2B CCDC71 GSE1 CFAP70 RGL2 MRPS21 PPARD ZMIZ1 TRAPPC4 UBR3 B3GNT3 CYP4X1 GRB14 TMEM141 KRT33A BBS5 FASN DTX3L UBXN11 SERPINB5 SCG2 ADAMTSL2 LRP12 NBEAL2 FXYD2 CPB2 OR5M11 MPHOSPH9 FAM53B COMMD4 MLANA ZDHHC3 TSPAN3 KCNS3 DDB1 STK40 MECOM FAM81B MEAF6 EFNB2 OR1L8 UBA1 GABPB1 PODN IER3IP1 EXT2 H2BC14 CDC23 FOSB SMG9 KRTAP9-9 PGAM1 MOCS3 CPS1 AMTN WASHC5 TRIM73 ADAMTS3 IZUMO2 TBC1D1 UBE2L6 ANKRD6 ADAMTS13 FRY ACTBL2 SLC36A4 ARHGAP20 DIP2A COX6A2 MAPK11 NT5E RBMS2 NDUFB5 CASD1 CLHC1 CST9 ALKAL2 PSMD2 HMGB3 KRT78 MIS18A ABCC6 MYH10 ACAD9 CD300C CYP2D6 DGKD TRAPPC9 OR2M3 NUP50 POGZ BBX AFF3 RCOR3 ITLN1 TMEM150C KRTAP19-6 BPGM ASCC1 TTC38 ACSF3 MAD2L1 BGN IARS1 RHBDL3 WHRN TTC21B SLC13A4 DACT2 NDUFA6 FNBP1L LGALS14 RBM43 ARPC2 ARL15 SLC6A11 CA2 CACNA1C COA5 CARHSP1 SLC16A10 MGARP GPR161 GTF2H3 GSPT1 CBY3 NTSR1 MS4A12 RAPGEFL1 ZNF585A TMEM229A CACHD1 SKI ANKMY2 PSAT1 CCDC62 FAM89B CALM2 TRIM69 XRCC5 PDE12 BANK1 GLRX3 RER1 TSNAX KMT5A DCAF15 GLS PSMG3 CFAP96 ALDH1A1 RXRB PSMB5 FERRY3 MFAP3L NPIPB6 ZCCHC17 MAPK14 PPP6C RNF5 NRF1 TFG ARSJ COG2 LOC102724197 CLCA2 SCFD1 DBF4 ZNF638 OR5AC2 YLPM1 SPAG11B PPARA SLCO4C1 CLN8 ZMYND12 SPINK7 MICOS13 SGCD SLC2A6 LGALS8 LRRC20 KIFC3 NSDHL NPIPA5 TMEM176B FIBP IL16 ANKRD65 ARHGEF28 TEKT2 PSMD7 PDAP1 RAB22A LRFN3 BLM SPATA2 APLN DNAH6 COL11A2 HIP1 MED29 ATAD3B GPRC5D IFNGR2 NBPF14 FARSB PTCD1 KCNK1 TDRD15 ADSS2 ZNF835 AIFM3 CLXN SYT5 DSEL LANCL2 NSFL1C RPA3 ZNF195 ATP1B3 ANLN OVGP1 PPEF1 ARMC2 SLC20A1 DNAJC21 PNPT1 NPIPB8 PRPF3 REP15 SLC7A13 CTXN3 PELI2 OR5B2

Column: 12975_2022_1038_MOESM5_ESM.xlsx-Astrocyte_PSD_vs_Control-Unnamed_6
Caption: PSD vs PSND for each cell type were tabulated (Fig. 1G and Supplementary Table **4**)  Supplementary file5 (XLSX 778 kb) Supplementary Table 4_ Full microarray DEG list
Genes (1385): BTRC SGSM1 EPHA2 CASZ1 RTN1 PUM3 COX19 DNMT1 MAPK10 MRPS21 SULT2A1 DPT GAGE1 GSN OR5P3 BECN1 RASD2 CPNE4 MOB1B CASP4 OR1S2 IRF6 TIGD6 PPP3CA CENPN PPA2 RUNX2 MICALL2 PANK1 KCNH8 TMEM178A ERCC2 GSDMA ATF6B CERT1 CBR3 OTUD7A FICD RO60 FCRL4 ZNF718 PDE4C BEX3 NEUROD6 COX10 GABRG2 PGAP2 MB YBX1 VPS37C KBTBD7 MYBPC3 SNU13 ABHD14A TCHP ARHGAP17 TUT4 MYO3B OBSCN ATG10 GOLPH3L MZT1 SHCBP1L IL34 HUNK XIAP EIF3F PRKAG1 RAVER2 PIN4 CITED2 CLDN25 ERCC8 OGDHL MYOF NEK9 PSCA FAM117B NDP C16orf78 CELA1 SIRT3 HNRNPCL2 ENTREP2 ATP6V1G2 CIPC GSTO2 TECTA STOX2 PRAMEF25 TXNDC15 PET100 MAPKAPK2 SOD3 TBC1D3 TBC1D20 GNL3L ANKRD36 GNPAT SPEG ZNF443 SPANXA1 SERINC1 USP11 CABP5 SLC9A1 SANBR DBX2 TTC17 PCNX1 CLEC16A CUL1 VPS13C AP1B1 FEN1 TPP2 SHOX ULK1 STMND1 OGFOD1 FAXC CRLF3 BSG SEMA3F COL20A1 COPS4 SCPEP1 LRRC7 LAPTM4A RXFP1 STXBP5L VTI1A PSMC1 BCL2L14 LTBP4 SRP54 ZNF48 SPATA21 PLN CMYA5 TLL2 CDK14 RBM15B DCTN5 FAM193B BEX4 SDE2 FOXN4 LSS SCARA5 SYNM GINS4 CALHM2 STMN2 ANO5 SYNE1 TMEM40 NKD1 AADACL3 MMP28 COLQ MYH2 FCGBP OTUD6B DNAJA3 CPE MAGEE1 STEAP2 INSM2 FLRT3 NDUFA10 BHMT2 TMEM234 PSMB7 FAM111A BMF DMGDH ENTPD7 TRHDE LHX8 TSHB HECTD2 PLPPR4 CASTOR2 MRPL11 OR3A2 NUDT18 CATSPERT GATAD2B LYSMD2 EPHX3 XKR6 ARHGAP11B KHDRBS2 DUX1 KLF12 ATP2B4 SLC4A2 BEND5 ABCB7 FAM13A CAMK2N2 UNC13C EPHA8 FLACC1 THUMPD3 ZFYVE1 ZFP28 HDHD2 OR52W1 STARD5 ZNF283 JMJD4 NT5DC4 DNAH7 SZT2 CALML3 THAP3 ATG16L2 KCNN2 GNPTAB COX6B1 USP44 RBFOX2 GATA4 UBE3B PSPC1 USP46 RASL11B DPPA3 STAMBPL1 CSAG3 RASGRF1 CNTN3 ZNF716 ARHGAP35 EPHB6 HMGXB4 ANKRD13B POM121 CRH ORM2 LRRC42 CELF2 BBOF1 MRPL21 PABPN1 HS6ST3 PGAP4 MORC4 MICAL2 SLC34A1 SETMAR PYCR1 BAGE5 PRSS41 SEC14L2 ABI1 ZBTB11 RGS22 FCHSD2 ANKFY1 NBPF14 INSL5 EXOC6B ZNF444 COL6A1 GPR141 ADGRL2 NSMCE1 ATP2B3 PIWIL1 ANAPC7 KRT24 OSGIN2 RALGPS2 TMEM106B HES4 MAP3K12 RBFOX1 FKTN MIS18A SGMS2 SLC45A3 CRYZ CFAP45 C11orf87 CPA2 SSR2 H3C1 VKORC1L1 ACAT1 ADCY9 SLC2A5 LRP6 TMEM217 ATXN7L3B CST2 ACSL6 NUPR1 EXOC3L1 PPP1R9A TAFA1 OR7C1 FBXO36 CCDC74B NEMP1 C12orf71 NUMBL PEF1 OR10S1 ATP5PO NTAQ1 ZNF556 PPIAL4C NUDT5 RNF111 APBA1 ZXDA ADIPOR2 PRR5 DEFA5 DNAJB4 NABP1 YJU2 RAB11A POLE ABHD12B ADGRB1 MED6 LARP4B IL11 FYCO1 SPON1 CCKBR CACNB2 PIK3R6 MSL2 UBTD2 IFT38 RP2 HHAT CPTP C1QA BLTP1 FOXC2 MSGN1 TCEAL6 ETFDH CRIP3 SURF1 YTHDC2 MAP3K4 GALNT7 NLE1 CCN2 INO80D NRIP3 GNG13 HTR2A CEP126 RTL8C NCAPG SFN SHKBP1 DTWD1 GULP1 ZNF780A ADCY1 GRAMD4 OGFR MAGEC1 ZNF816 OR2T6 AGBL5 ARL6IP1 ATP13A2 HIVEP2 OTUD3 PPP3R1 NDUFA1 CRYGN ZNF799 RNF214 ZNF28 LIX1L TMEM232 DNAL4 OR2AG2 VAX1 MRPS16 GET1 SLC12A2 SURF4 MPHOSPH8 ZPLD1 CAD UQCRHL RNASE9 CACNA2D1 POMK SGPL1 KCND3 EIF1AX DEFB105A ZNF23 AVL9 PAGE5 TRAPPC12 C1orf54 PDP1 LASP1 FRAS1 CORO2B KATNAL2 PFKP RANBP1 DDX25 BACH2 IST1 OGA HECA NAALAD2 KCNH1 TNIK LGSN ZNF689 NMI ABRACL WDR36 SIRT4 SF3B1 TMIE TSPYL1 PTPRO LDAF1 DGKD KRR1 DDRGK1 RTN4IP1 MRPL12 ATP8A2 SLC27A2 TENM2 HPCA ZNF562 PLA1A IL31RA FMN1 SLC25A33 RGS6 ADAM12 TRPM4 NRCAM CHERP NEFM CCDC167 DMTN SEC13 DTNB H2AC12 PRKACB NSMCE2 ENO1 ZNF814 RNPEP HTRA2 CCDC158 ZNF385D CHML SDCCAG8 RAB9B BMP5 TOX KSR1 LUZP2 ZMYND10 PIERCE1 ZNF35 NISCH CDHR1 HYOU1 PLCB1 BARX1 USP26 VPS18 SLC25A36 CHP2 TRIT1 AHCYL2 KCNQ4 AKAP11 C6orf89 C7 KLHL28 GNAT2 HPS6 CIB4 ADAM23 P2RY14 CPXM1 ZNF365 ALG10 SMAD7 SETBP1 TENT4B TMPRSS4 VANGL2 ENY2 G3BP2 SHC3 OR2F2 ABCC12 POLR1D UBAC1 SMAD2 HEPACAM2 TBC1D3G SIGLEC9 SLC27A6 ASIP RNF169 TAF6 FBXO32 PODXL PPARGC1A EML6 COQ10A SSC4D AEBP2 FANCB VAC14 NDUFA11 CPNE5 DOK5 CEP128 HNRNPCL4 ATP8B2 ECT2 TESPA1 TMEM151A TTLL6 MYH6 RBM27 FAM151B GSK3A RBM39 CYRIB VAMP7 WWP1 RNF115 TRIM3 PHKB HUS1B PIK3C2B PALD1 HLA-DRB5 ASPHD1 CYP2B6 ACSS3 FAM153A ADCYAP1R1 YJEFN3 FOXP1 TNRC6A KRT222 CCDC15 GPN3 SPIN3 BRD10 TAL1 STAU1 SLC4A7 CIMIP6 GLIPR1 CCDC160 LOC102724197 TSSC4 BCLAF3 CNGA2 TRAM2 RNF113A SMG8 CADM1 SESN2 RSAD2 ARAP2 ECHS1 ZNF573 NCOA2 FNDC10 ELAPOR1 MYH1 DNAAF6 IFI27L1 LMBRD1 ZNF883 SLC31A2 NCEH1 POTEE UVRAG PBRM1 MPV17 TOR1AIP2 DACT2 UNC79 DCDC2C KRCC1 PSMB10 C11orf71 RYK OR4D9 SPIN1 SCAPER KLF2 CFAP44 SUGP2 DECR1 SCAP ITFG1 SPATA31H1 GAGE12D RAB2A DHRS7B WHR1 CXCL12 ZC3H4 PDS5B HADHA ZNF205 EIF4A3 ZNF223 AP5M1 ZNF425 ZNF503 PDE7B ZFP82 PHF1 PCYOX1L CTDSPL CEP68 HAAO WDR93 YWHAZ SMIM21 TMEM108 MTFR2 HNRNPCL3 WDR53 UTP25 PKP1 NREP GAP43 MRPL27 CYP2C8 UBALD1 NAP1L2 KPNB1 CRLS1 TNFSF15 DENND2A TMEM216 CRTAM RBM24 UBTD1 STX8 RHNO1 SPATA24 PCP4 ASCL3 FTMT VPS11 FAU JMJD6 ARHGAP32 NCBP2AS2 PIBF1 NTN4 CLEC5A DNAJB11 BORCS7 NHERF2 PSMC3 NRXN3 SLC15A2 NDUFAF7 CTBS SULT4A1 FAM25A MAP2K3 ZNF705B POLR3A TAS1R3 GAR1 OR8D1 KCND2 RIT2 PAQR6 LCNL1 SLC6A9 VAMP1 GUCY2F SACK1D BCL2L1 TNKS BTBD17 LATS1 ASCC1 DRP2 CHRNB2 B4GALT1 POGZ HAUS2 SGPP2 SPAG7 PLCZ1 SCAF11 LAMTOR2 DCXR PSMD11 CHTOP ZNF852 GPN1 ARMH3 DCLRE1C SPANXA2 MB21D2 ZNF138 KARS1 TTI2 TP53TG3B UNCX PNMA6A LEO1 ABCA5 BEX2 TMOD1 DKKL1 ZNF346 RPS28 ZNF571 MTMR9 PARM1 GPR142 ISCU ADCY2 CEP250 NDUFB11 NEK10 LCE1B FAT4 RGS4 MANEA NUP43 ZKSCAN7 INTS1 IFT27 ZNF141 SUCLA2 ATP5MG CAVIN3 MAK16 SLC7A8 PGBD1 TOMM40 METTL6 NUP205 DAPK2 TIMM44 ANKLE1 FABP12 NDST3 PCYT1A BPGM CROCC DET1 PDGFRA GAGE10 MIMS2 DACH1 SLC30A6 INCENP PRDM1 E2F7 DYRK1B RTN4 DCUN1D1 CTSH ACIN1 LDB2 PRB4 ZP3 MYC C15orf61 PCNX4 NELL2 ZBED2 EPYC QTRT2 OR8A1 BTBD8 LIN52 IL7 CYP20A1 CRHR2 VAT1L PRR16 EXOC8 OR8D2 WDHD1 CCNT2 EEF1AKMT3 PGBDF TMC1 SLC25A20 BLOC1S1 SYT11 KRTAP4-9 PGAP3 RNF10 DCAKD SMTN PCDHB16 SP2 NDUFA6 NUS1 ANGPTL4 ARHGAP12 ARSL RNF114 ST6GALNAC3 LGI1 SLC41A2 CAP2 HYI C10orf67 NRXN1 FUZ TUBGCP3 PRPF18 TMEM31 SRRM5 TMPO NKX1-2 SPG11 FSCN3 MBTPS1 OR4E1 ARID4B YPEL5 IGFBP1 CTAGE1 PLAAT5 SLC22A4 TTC7A ZCCHC8 PACRG GNG7 NKD2 ZNF114 DSG3 NLRP14 GABRR2 TP63 GTPBP8 PSAPL1 NCAPH TET3 EXT1 ESD KLF1 ITPR1 NAP1L5 BBS9 LAD1 NKAP ARHGAP33 SMC1B TMEM80 IQCB1 SPTA1 RIC1 TSTD2 OR52H1 BTAF1 CEP57L1 OR52K2 PMS2 BICDL2 RIMS1 FGF6 POC1A TSPAN7 PSMG4 TCHH HES2 BCL6B MT3 USP13 HACL2 CACNA1E BTF3L4 SP1 STX10 REST SYBU OR14I1 ZNF737 YAF2 TMEM247 CCR5 MCCC2 INTS14 SERPINA10 PIGN PLGLB2 PPIP5K2 NRXN2 GPR176 ABCG2 MARVELD2 HGSNAT EIF2AK1 CYP3A5 DCAF8L1 RNF185 SLC49A4 CAST KLLN TAX1BP1 NMRK1 EFNA5 USP19 GGCT HMBS GCNT2 LIG1 ATP6V1D TBC1D3L UCP3 OR5AP2 PPAT CHD1L ATP6V1G1 RADX STRADB KAT6B NRF1 NTRK3 UBA7 POM121C GLRB SERPINB13 CORO6 DLGAP1 NUCLEOLIN DBF4 HIP1 TPK1 JDP2 FAM170A C22orf31 C16orf96 TMEM161A KBTBD8 SENP6 MTMR2 RPL26L1 U2AF2 SCN3A RBM28 BHLHE23 TUT1 GALNT16 OBP2B HNMT PDXDC1 IKBKB SKOR2 KLHL10 R3HDM1 TUBA4A AOC3 ZNF212 TBC1D28 OR6C2 OR2L13 H2AC14 ITGB3BP PRSS12 SLC2A4 NELL1 ATMIN SHMT2 TSPAN17 MDH2 LINGO2 ACOT8 RPL22L1 SLC10A7 SGK2 ECSIT PSMB4 SLC37A1 NLRP1 NMRAL1 APOBEC3F GALNT10 ANP32E TLE3 PRKDC CUZD1 USP6 ARSA APOO ADAM10 ANGPT2 FBXL6 QNG1 DAP HSBP1 PTGER2 ALKBH8 UBE2Q2 UQCRC2 GARIN3 PCDHB2 EFHC1 OXT MTMR11 AIF1L PGPEP1L PARP1 FXR2 ABITRAM NNT LAMTOR4 TBC1D3C ELP5 F8A2 PEX14 TBC1D3K DUT TSPOAP1 MRPL46 AMY2A PLLP NAGS TMPRSS11B ZMIZ2 CLEC12A ZYG11A KRT32 FUCA2 PIAS1 SMIM10 IL11RA MBD6 ZNF677 CDK5RAP2 USP28 TRMT61B SLFN13 ZNF263 SLC7A1 RAX PTPN12 STK32B SLC26A5 TOGARAM2 GABRA2 SUPT3H CDYL TCERG1 LIAT1 CIP2A DDX28 COX7B PHF11 TSPAN16 EDDM3A OR1S1 ZNF546 NUCB2 OR10A6 VDAC2 C1orf35 TMEM132D C1orf52 RNASET2 VAMP2 STARD7 DKK1 PLPP6 TTLL3 SLC2A6 STK36 MICU3 COA8 ALDH1A2 FHL2 TPPP2 TRIM43 CORO2A INPP5F CTXN2 PREPL FAM167A GLI2 ATP5IF1 PTGFRN ARPC5L GRHL1 OR52I2 C8orf33 PITPNA NRP1 NPPC NMUR2 DNAH17 KCNAB2 OR5H6 FAM8A1 GATA6 TAGLN3 TOR1B FASTKD1 KCNA5 CNTLN CLCN6 CDH1 SLC33A2 RNGTT PSD3 NR2C2 BRINP3 HOXC11 SPON2 KALRN NUTM2D TSLIG1 EIF2AK4 NDUFAF5 CIAO3 TAC4 ATP8B1 MAP1A TRIM77 RASSF3 NOX3 IL17RA BSPRY OR10V1 METTL3 RPRML NUMA1 CCT4 PALB2 ARL15 TOR3A CNNM3 CISD1 ABCB9 AHI1 SUGT1 ALKAL2 OR10W1 ZNF394 SHBG PID1 RPS4Y1 ZNF660 RAD9B CARD19 EEF1A2 FBN2 ROPN1L NR2F6 ETFRF1 GRIN2A LBX1 LPCAT4 STRADA BBLN TM2D3 REEP2 ZFYVE27 CARTPT CENATAC ZNF197 GRM1 SPOP VAPA ASMTL TCEA2 AKNAD1 DCAF6 UPF3A OCIAD2 NLK TENT2 NOC2L MATCAP2 FBXO33 MAP6 CPO DNAJC30 DNAJC25-GNG10 GSTZ1 DCPS TRAPPC4 SLC25A4 ME1 AGAP4 FBXW2 NDUFA7 CDK5 PRSS21 NAA11 KRTAP1-1 MACROD1 FUBP3 SRA1 MRPS14 GRINA PRDX2 PAPPA2 ALG1L2 SPINK7 MMP19 ITGB5 SEMA5B ABCD1 MORN3 PGLYRP1 DUSP14 MCM5 DDX24 TDP2 SNAP25 RAG1 HSH2D BCLAF1 CDH11 TRPC4 FAM184A ARL5B GTF3C5 SMC6 BLCAP NUTM2B GRIA1 MANSC1 UBR3 COL4A4 WDR76 AK5 GOLGA8S TCEAL8 ATP5F1B STRAP IFI35 TMEM130 KNL1 TCHHL1 EIF5A TMEM52 HOXB6 PACRGL PPP2R5A DCAF11 RPL14 RTL8B PRAMEF1 OR51F2 METTL8 ZNF19 KMT2B NUB1 ZNF195 MEPE SDHA SERTAD3 PCDH7 SSX2B PRAC1 ACSL5 SMPDL3A FLNB TAF4 GNAT3 ACOX3 WDR83OS RANBP6 MRPL15 ARLN WNT5A TMEM120A DHRS12 ITPR2 TBL3 ACOX1 DNAH8 RFX3 RAPGEF6 GABRA1 FKBP7 NPL PALS1 GSR PRKACA CAT CYP17A1 TOMM34 CFAP210 PHKG1 CEND1 SLC35H1 CPA4 CLMP GEM GALNT17 LY6K PPP2R5E TMEM169 NOC4L CLEC4G TP53INP2 RHOXF1 CDH10 FSTL4 CDKL1 MRPL2 FAM32A CTSL CPVL ZNF69 BANF1 PDGFC TIMM50 ZFAND1 RBM45 SEMG2 GRM5 PTPN13 VANGL1 COL14A1 NYAP2 SMPD2 RDH12 NDUFAF4 PSME3IP1 PPIAL4F MLXIPL POU4F2 ARL6IP5 TP53I11 NABP2 NRG3 EPB41L4B OR52K1 GLOD4 LIMS2 OR4C46 PRB3 VGLL3 RFC5 SLIT2 EMC4 TNFRSF19 FOXN3 RGS8 DENND4A CACNB4 PPP2R2D ZFHX3 CEP164 LYPD4 NLRP6 GABARAP SLC12A5 CCDC28B FADS3 GABBR1 HLA-DQA2
